Paper: PMC10637267
Source: Rummagene, which extracts columns of genes from supplementary tables. Genes are given as human symbols even where the study used another organism, and not in the table's order.

Column: pgad351_supplementary_data.docx-1-Gene_Symbol
Caption: of SREBP-1a and -2 that runs at slower mobility than SREBP-1c in NE (Fig. **S1A and B**)  Click here for additional data file
Genes (13): UFD1, MBTPS2, THRSP, LDLR, MBTPS1, SREBF1, SCD, NPLOC4, RHBDD1, SCAP, FADS1, VCP, SREBF2
